Source: Rummagene, which extracts columns of genes from supplementary tables. Genes are given as human symbols even where the study used another organism, and not in the table's order.

Genes (1407): AARS1, AASS, ABCD3, ABCE1, ABCF1, ABCF2, ACAA2, ACADVL, ACAT1, ACAT2, ACBD3, ACIN1, ACLY, ACO2, ACOT7, ACOT9, ACSL3, ACSL4, ACTB, ACTC1, ACTG1, ACTL6A, ACTN1, ACTN4, ACTR1A, ACTR2, ACTR3, ADAM9, ADAR, ADD1, ADD3, ADH5, ADSL, ADSS2, AFAP1, AGK, AGPS, AHCY, AHCYL1, AHNAK, AIFM1, AIMP1, AIMP2, AK2, AK4, AKAP12, AKR1A1, AKR1B1, ALCAM, ALDH18A1, ALDH1B1, ALDH1L2, ALDH2, ALDH3A2, ALDH7A1, ALDH9A1, ALDOA, ALG2, ALYREF, ANKFY1, ANO10, ANO6, ANP32A, ANP32B, ANP32E, ANPEP, ANXA1, ANXA11, ANXA2, ANXA3, ANXA5, ANXA6, AP1B1, AP1G1, AP1M1, AP2A1, AP2A2, AP2B1, AP2M1, AP3B1, AP3D1, AP3M1, APEH, APEX1, API5, APMAP, APP, ARCN1, ARF1, ARF4, ARF5, ARF6, ARHGAP1, ARHGDIA, ARHGEF2, ARL1, ARPC1B, ARPC2, ARPC3, ARPC4, ARPC5, ASNS, ASPH, ATAD3A, ATIC, ATL2, ATL3, ATP13A1, ATP1A1, ATP1B1, ATP1B3, ATP2A2, ATP2B4, ATP5F1A, ATP5F1B, ATP5F1C, ATP5MG, ATP5MK, ATP5PB, ATP5PD, ATP5PO, ATP6V1A, ATP6V1B2, ATXN10, BAG2, BANF1, BASP1, BBS9, BCAP31, BCLAF1, BPNT2, BRIX1, BSG, BTF3, BUB3, BUD31, BZW1, C1QBP, CACNA2D1, CACYBP, CAD, CALM3, CALR, CALU, CAMK2D, CAND1, CANX, CAP1, CAPG, CAPN1, CAPN2, CAPNS1, CAPRIN1, CAPZA1, CAPZA2, CAPZB, CARS1, CASP3, CAV1, CAVIN1, CAVIN3, CBR1, CBX1, CBX3, CBX5, CCAR2, CCDC47, CCN2, CCT2, CCT3, CCT4, CCT5, CCT6A, CCT7, CCT8, CD109, CD2AP, CD44, CD59, CD63, CD81, CDC37, CDC42, CDC5L, CDH2, CDK1, CDK11B, CEBPZ, CFL1, CFL2, CHCHD3, CHD4, CHERP, CHORDC1, CIRBP, CKAP4, CKAP5, CKB, CLIC1, CLIC4, CLINT1, CLPTM1, CLPTM1L, CLTC, CMAS, CNBP, CNDP2, CNN1, CNN2, CNN3, CNOT1, CNOT12, CNP, COL12A1, COL1A1, COL1A2, COL5A1, COL6A1, COL6A2, COL6A3, COLGALT1, COMT, COPA, COPB1, COPB2, COPE, COPG1, COPS4, COPZ1, CORO1B, CORO1C, COX4I1, COX5A, COX5B, COX6C, CPD, CPNE3, CPSF7, CPT1A, CRABP1, CRIP2, CRTAP, CRYAB, CS, CSDE1, CSE1L, CSNK1A1, CSNK2A1, CSNK2A2, CSRP1, CSRP2, CSTF3, CTNNA1, CTNNB1, CTNND1, CTPS1, CTSA, CTSB, CTSC, CTSD, CTTN, CUL3, CUL4A, CXADR, CYB5B, CYB5R3, CYCS, CYFIP1, CYP51A1, DAB2, DAG1, DARS1, DAZAP1, DBN1, DBT, DCTN1, DCTN2, DDAH2, DDB1, DDOST, DDX1, DDX17, DDX18, DDX19A, DDX21, DDX23, DDX39A, DDX39B, DDX3X, DDX3Y, DDX42, DDX46, DDX47, DDX5, DDX52, DDX6, DECR1, DEK, DHCR24, DHX15, DHX29, DHX30, DHX9, DKC1, DLAT, DLD, DLST, DNAJA1, DNAJA2, DNAJB11, DNAJC10, DNAJC11, DNAJC13, DNM1L, DNM2, DNMT1, DNMT3A, DNMT3B, DPYSL2, DPYSL3, DRG1, DSP, DST, DSTN, DYNC1H1, DYNC1I2, DYNLL1, EBP, ECHS1, ECI1, ECI2, ECPAS, EDC4, EEA1, EEF1A1, EEF1B2, EEF1D, EEF1E1, EEF1G, EEF2, EFTUD2, EHD2, EHD4, EIF1, EIF2A, EIF2AK2, EIF2B1, EIF2S2, EIF2S3, EIF3A, EIF3B, EIF3C, EIF3D, EIF3E, EIF3F, EIF3G, EIF3H, EIF3I, EIF3K, EIF3L, EIF3M, EIF4A1, EIF4A2, EIF4A3, EIF4B, EIF4G1, EIF4G2, EIF4H, EIF5, EIF5A, EIF5B, EIF6, ELAVL1, ELOB, ELOC, ELOVL1, EMC1, EMC7, EMD, EMG1, ENAH, ENG, ENO1, ENO2, ENPP1, EPB41L2, EPHX1, EPRS1, EPS15, ERBIN, ERGIC1, ERH, ERLIN1, ERLIN2, ERO1A, ERP29, ERP44, ESD, ESYT1, ESYT2, ETF1, ETFA, ETFB, EWSR1, EZR, FABP5, FADS2, FAF2, FAHD1, FAM114A1, FAM120A, FAM3C, FAR1, FARP1, FARSB, FASN, FASTKD4, FAU, FBL, FBLN2, FDFT1, FEN1, FERMT2, FH, FHL2, FIP1L1, FIS1, FKBP10, FKBP11, FKBP2, FKBP3, FKBP4, FKBP8, FKBP9, FLII, FLNA, FLNB, FLNC, FLOT1, FLOT2, FN1, FNDC3B, FSCN1, FTL, FTSJ3, FUBP1, FUBP3, FUS, FXR1, G3BP1, G3BP2, G6PD, GALNT2, GALNT7, GANAB, GAPDH, GART, GBA1, GBE1, GBF1, GCN1, GDI2, GET3, GFPT1, GFPT2, GJA1, GLB1, GLDC, GLG1, GLO1, GLRX3, GLS, GLUD1, GMPS, GNA11, GNAI2, GNAS, GNB1, GNB2, GNB4, GNG12, GNL3, GNS, GOLGB1, GOLIM4, GOLPH3, GOT1, GOT2, GPC1, GPC4, GPD2, GPI, GPX1, GPX8, GRHPR, GRSF1, GSN, GSPT1, GSTK1, GSTO1, GSTP1, GTF2I, GTPBP4, H1-10, H1-2, H1-3, H1-5, H2AC18, H2AC4, H2AZ2, H3-3B, H3-7, H3C1, H3C15, H4C8, HACD3, HADH, HADHB, HDAC1, HDAC2, HDGF, HDGFL2, HDLBP, HEATR1, HEXB, HIBADH, HINT1, HK1, HLA-A, HM13, HMGA1, HMGB1, HMGB2, HMGB3, HMGCS1, HMOX1, HMOX2, HNRNPA0, HNRNPA1, HNRNPA2B1, HNRNPA3, HNRNPAB, HNRNPC, HNRNPD, HNRNPDL, HNRNPF, HNRNPH1, HNRNPH3, HNRNPK, HNRNPL, HNRNPLL, HNRNPM, HNRNPR, HNRNPU, HNRNPUL1, HNRNPUL2, HP1BP3, HPRT1, HSD17B10, HSD17B12, HSD17B4, HSDL2, HSP90AA1, HSP90AB1, HSPA1A, HSPA4, HSPA5, HSPA8, HSPA9, HSPB1, HSPD1, HSPG2, HSPH1, HTT, HUWE1, HYOU1, IARS1, IDH1, IDH2, IFITM1, IGF2BP1, IGF2BP3, IGF2R, IKBIP, ILF2, ILF3, ILK, IMMT, IMPDH2, INF2, IPO5, IPO7, IQGAP1, ITGA2, ITGA3, ITGA5, ITGA6, ITGAV, ITGB1, ITGB5, ITM2B, IWS1, KARS1, KDELR1, KDM1A, KHDRBS1, KHSRP, KIF5B, KPNA2, KPNA3, KPNA4, KPNA6, KPNB1, KRAS, KRT18, KRT19, KRTCAP2, KTN1, L1TD1, LAMB1, LAMP1, LAMP2, LAP3, LARP1, LARS1, LASP1, LBR, LCP1, LDHA, LDHB, LETM1, LGALS1, LIMA1, LIMS1, LIN28A, LMAN1, LMAN2, LMNA, LMNB1, LMNB2, LMO7, LONP1, LPP, LRP1, LRPPRC, LRRC47, LRRC59, LRRFIP1, LSM2, LSM5, LSS, LTA4H, MACF1, MACROH2A1, MAGED2, MAGOHB, MAN2A1, MANF, MAP1B, MAP4, MAPK1, MAPRE1, MARCKS, MAT2A, MATR3, MCAM, MCM2, MCM3, MCM4, MCM5, MCM6, MCTS1, MCU, MDH1, MDH2, MDN1, MEAK7, MESD, METAP1, METAP2, MFGE8, MFN2, MGST1, MGST3, MIX23, MLEC, MMP14, MOGS, MPDU1, MRC2, MRPL12, MRPL15, MRPL37, MRPS35, MSH6, MSMO1, MSN, MT-CO2, MTA1, MTAP, MTCH1, MTCH2, MTDH, MTHFD1, MTHFD1L, MTHFD2, MTPN, MTX1, MVP, MYBBP1A, MYDGF, MYH10, MYH9, MYL1, MYL12A, MYL6, MYO1B, MYO1C, MYOF, NAA15, NACA, NAGK, NAMPT, NANS, NAP1L1, NAP1L4, NAPA, NARS1, NASP, NAT10, NCAPD2, NCBP1, NCEH1, NCKAP1, NCLN, NCSTN, NDUFA10, NDUFA9, NDUFB10, NDUFB11, NDUFS1, NDUFS2, NDUFS3, NDUFV1, NECTIN2, NEK7, NES, NEXN, NHERF1, NIBAN2, NIFK, NIPSNAP1, NIPSNAP3A, NLN, NME1, NME2, NMT1, NNT, NOC2L, NOC3L, NOMO2, NONO, NOP56, NOP58, NPC1, NPC2, NPEPPS, NPLOC4, NPM1, NPTN, NQO1, NRBP1, NRP1, NSF, NSUN2, NT5DC2, NT5E, NUCB1, NUCB2, NUCLEOLIN, NUDC, NUDT21, NUDT5, NUMA1, NUP133, NUP153, NUP155, NUP160, NUP205, NUP214, NUP50, NUP93, NUP98, NUTF2, OAT, OCIAD1, OCIAD2, OGA, OGDH, OGT, OLA1, OPA1, OSBPL3, OSBPL8, OSTC, OSTF1, OXCT1, P3H1, P3H3, P4HA1, P4HA2, P4HB, PA2G4, PABPC1, PABPC4, PABPN1, PAF1, PAFAH1B1, PAICS, PAK1, PALLD, PALM2AKAP2, PAPSS1, PARK7, PARP1, PARVA, PAWR, PCBP1, PCBP2, PCK2, PCNA, PCYOX1, PDCD11, PDCD6IP, PDHA1, PDHB, PDIA3, PDIA4, PDIA6, PDLIM1, PDLIM5, PDLIM7, PDPR, PDXDC1, PEA15, PEBP1, PFAS, PFKL, PFKM, PFKP, PFN1, PGAM1, PGD, PGK1, PGM1, PGRMC1, PHB1, PHB2, PICALM, PIGS, PITPNB, PITRM1, PKM, PLAA, PLBD2, PLEC, PLIN2, PLIN3, PLOD1, PLOD2, PLOD3, PLRG1, PLS3, PNN, PNP, PODXL, POFUT1, POGLUT3, POLDIP3, POR, PPA1, PPA2, PPFIBP1, PPIA, PPIB, PPIF, PPM1G, PPP1CA, PPP1CC, PPP1R12A, PPP2CA, PPP2R1A, PPP2R2A, PPP2R5D, PPP6C, PRDX1, PRDX2, PRDX3, PRDX4, PRDX5, PRDX6, PREP, PRKACA, PRKAR1A, PRKCSH, PRKDC, PRMT1, PRMT5, PRPF19, PRPF4, PRPF40A, PRPF6, PRPF8, PRPS1, PSAP, PSAT1, PSIP1, PSMA1, PSMA2, PSMA4, PSMA5, PSMA6, PSMA7, PSMB1, PSMB2, PSMB3, PSMB4, PSMB5, PSMB6, PSMB7, PSMC1, PSMC2, PSMC3, PSMC4, PSMC5, PSMC6, PSMD1, PSMD11, PSMD12, PSMD13, PSMD14, PSMD2, PSMD3, PSMD4, PSMD6, PSMD7, PSMD8, PSME1, PSME2, PSME3, PSPC1, PTBP1, PTCD3, PTGES3, PTK7, PTMA, PTMS, PTPA, PTPN1, PTTG1IP, PUF60, PUM3, PXDN, PXN, PYGB, PYGL, RAB10, RAB11B, RAB14, RAB18, RAB1A, RAB1B, RAB21, RAB2A, RAB34, RAB3B, RAB5A, RAB5C, RAB6A, RAB7A, RAB8A, RAC1, RACK1, RAD21, RAD23B, RAE1, RAI14, RALA, RALY, RAN, RANBP1, RANBP2, RANGAP1, RAP1B, RARS1, RBBP4, RBBP7, RBM25, RBM39, RBMX, RCC1, RCC2, RCN1, RCN2, RDX, RECQL, REEP5, RER1, RFTN1, RHOA, RHOT2, RMDN1, RNH1, RNPEP, RNPS1, RPA1, RPF2, RPL10, RPL10A, RPL11, RPL12, RPL13, RPL13A, RPL15, RPL17, RPL18, RPL18A, RPL19, RPL21, RPL23, RPL23A, RPL24, RPL26, RPL27, RPL27A, RPL28, RPL29, RPL3, RPL30, RPL31, RPL32, RPL34, RPL35, RPL35A, RPL36, RPL36AL, RPL37A, RPL38, RPL4, RPL5, RPL6, RPL7, RPL7A, RPL7L1, RPL8, RPL9, RPLP0, RPLP1, RPLP2, RPN1, RPN2, RPS10, RPS11, RPS12, RPS13, RPS14, RPS15, RPS15A, RPS16, RPS17, RPS18, RPS19, RPS2, RPS20, RPS21, RPS23, RPS24, RPS25, RPS26, RPS27, RPS27A, RPS3, RPS3A, RPS4X, RPS4Y1, RPS5, RPS6, RPS7, RPS8, RPS9, RPSA, RRAS, RRBP1, RRM1, RRM2, RRP12, RSL1D1, RSU1, RTCB, RTN4, RTRAF, RUVBL1, RUVBL2, S100A10, S100A11, S100A6, SACM1L, SAFB, SAMM50, SAR1A, SARNP, SART3, SCAMP1, SCARB2, SCCPDH, SCFD1, SCP2, SCRIB, SCYL1, SDCBP, SDF2, SDHA, SEC13, SEC22B, SEC23A, SEC24B, SEC24C, SEC24D, SEC31A, SEC61A1, SEC63, SELENOI, SEPTIN10, SEPTIN11, SEPTIN7, SEPTIN9, SERBP1, SERPINB6, SERPINB9, SERPINE1, SERPINH1, SET, SF1, SF3A1, SF3A2, SF3A3, SF3B1, SF3B2, SF3B3, SFPQ, SGPL1, SH3BP4, SHMT2, SKIC8, SKP1, SLC12A4, SLC16A3, SLC1A5, SLC25A1, SLC25A11, SLC25A13, SLC25A24, SLC25A3, SLC25A4, SLC25A5, SLC25A6, SLC29A1, SLC38A2, SLC39A14, SLC44A2, SLC4A7, SLC7A1, SLC7A5, SLC8A1, SMARCA4, SMARCA5, SMARCC1, SMARCC2, SMC1A, SMC2, SMC3, SMPD4, SMS, SMU1, SND1, SNRNP200, SNRNP40, SNRNP70, SNRPA, SNRPB2, SNRPD1, SNRPN, SNU13, SNW1, SNX6, SNX9, SOD2, SON, SPAG9, SPATS2L, SPCS1, SPCS2, SPCS3, SPTAN1, SPTBN1, SPTLC1, SQSTM1, SRP14, SRP54, SRP68, SRP72, SRPRA, SRPRB, SRRM1, SRRM2, SRRT, SRSF1, SRSF3, SRSF4, SRSF6, SRSF9, SSB, SSBP1, SSR1, SSR4, SSRP1, ST13, STAT1, STAT3, STAU1, STIP1, STK26, STMN1, STOM, STOML2, STRAP, STT3A, STT3B, STX12, SUCLA2, SUCLG1, SUCLG2, SUGP2, SUGT1, SUN2, SUPT16H, SYNCRIP, SYNE1, SYPL1, TAF15, TAGLN, TAGLN2, TALDO1, TARS1, TBC1D15, TBL2, TBL3, TCP1, TECR, TES, TEX10, TFCP2, TFG, TFRC, THRAP3, THY1, TIAL1, TIMM23, TIMM50, TJP1, TJP2, TKT, TLN1, TM9SF2, TM9SF3, TM9SF4, TMED10, TMED2, TMED7, TMED9, TMEM165, TMEM214, TMEM33, TMEM43, TMOD3, TMPO, TMT1A, TMTC3, TMX1, TMX3, TNPO1, TOMM20, TOMM40, TOMM70, TOP1, TOP2A, TOP2B, TOR1A, TP53BP1, TPI1, TPM1, TPM3, TPM4, TPP2, TPR, TPT1, TRAM2, TRAP1, TRIM25, TRIM28, TSFM, TSLIG3A, TSLIG3B, TSN, TUBA1A, TUBA1B, TUBA1C, TUBB, TUBB2B, TUBB3, TUBB4B, TUBB6, TUBB8, TUFM, TXN, TXNDC12, TXNDC5, TXNL1, TXNRD1, U2AF1, U2AF2, U2SURP, UAP1, UBA1, UBA2, UBA3, UBA6, UBAP2L, UBE2I, UBE2N, UBQLN1, UBR4, UBXN4, UCHL1, UFL1, UGDH, UGGT1, UGP2, UPF1, UQCRB, UQCRC1, UQCRC2, UQCRFS1, USP10, USP14, USP39, USP5, USP7, USP9X, UTP20, UTRN, VAPA, VAPB, VARS1, VASP, VAT1, VCL, VCP, VDAC1, VDAC2, VDAC3, VIM, VKORC1L1, VPS35, VTA1, WARS1, WDFY1, WDR1, WDR3, WDR36, WDR43, WDR46, WFS1, XPNPEP1, XPO1, XPO5, XPOT, XRCC5, XRCC6, XRN2, YARS1, YBX1, YBX3, YES1, YTHDF2, YWHAB, YWHAE, YWHAG, YWHAH, YWHAQ, YWHAZ, ZC3HAV1, ZCCHC8, ZMPSTE24, ZNF326, ZW10, ZYX
Column: 41467_2025_63806_MOESM6_ESM.xlsx-Figure_4c-Unnamed_4

Paper: PMC12485055 (part 3 of 3)
